Paper: PMC7796488
Source: Rummagene, which extracts columns of genes from supplementary tables. Genes are given as human symbols even where the study used another organism, and not in the table's order.

Column: 12885_2020_7755_MOESM1_ESM.xlsx-Sheet1-Unnamed_2
Caption: of miR-7-5p known as a tumor suppressor, we first investigated its expression levels in **1**  Additional file 1: Table S1. Total microarray data in miR-7-5p overexpression in H1299
Genes (404): ACSL6, ADAP1, ADAT2, ADCY9, ADO, AKNAD1, ALDH1A3, ALG9, AMMECR1, ANKRD44, ANXA4, AP1S3, APC2, ARHGAP11A, ARHGAP42, ARHGDIB, ARHGEF15, ARMC10, ARPIN, ARPP21, ASNS, ASPHD2, ASXL2, ATP11A, BACE1, BARHL1, BBOF1, BCL2, BCL2L12, BEX1, BFSP1, BLOC1S4, BMERB1, BRME1, BSPRY, C11orf68, C18orf54, C1orf226, C5orf63, CACFD1, CACNG6, CALB2, CALM3, CAMTA1, CAPG, CARD14, CBX6, CCDC110, CCDC169, CCDC184, CCDC9, CCN2, CCNF, CDC42EP4, CDKN1C, CDT1, CELF4, CELF6, CEND1, CEP162, CEP41, CGGBP1, CHAF1A, CHAMP1, CHN2, CHRD, CIMAP3, CLIC4, CMTR1, CNN3, CNOT6L, CNOT8, CNRIP1, COL4A1, COL8A1, COL8A2, COL9A1, CORO2A, COX11, COXFA4L3, CPEB1, CPTP, CR2, CRTC3, CRYGN, CTDSPL, CTNNA2, CTSK, CTU1, CYP1B1, CYP21A2, CYRIB, CYSRT1, DDHD2, DDIT3, DDIT4, DDR2, DDX60, DDX60L, DEPDC1, DET1, DHRS11, DMD, DNAI4, DRC7, DSCC1, DSEL, DTYMK, DUSP1, EGFR, EHD1, EIF2B3, EIF3D, ELAC1, ELMOD1, ELMOD2, ELOVL4, ENC1, ERCC6, ERI2, ERLIN2, ERVMER34-1, EXOSC2, F2R, F2RL2, FAM204A, FANCM, FBXO3, FBXO43, FBXW12, FCHO2, FKBP11, FOXI2, FOXP1, FXYD1, FZD3, G2E3, GAD2, GALNT16, GCFC2, GCH1, GCNA, GFI1, GID4, GINS1, GJC1, GLI1, GOLGA6L9, GPM6B, GPR155, GPR20, GPX3, GRN, H1-0, H1-5, H2BC26, H4C13, HAPLN3, HAUS6, HBP1, HERC5, HMGCS1, HMOX1, HNRNPA3, HOXB13, HR, HRC, HSD17B3, ICAM4, ID2, IFI44, IFI6, IFIT1, IFIT2, IFIT3, IFITM1, IFRD1, INF2, ING3, INHBB, INTU, IRF9, ISG15, ISG20, ITGA1, ITPR2, JAZF1, KATNAL2, KATNB1, KBTBD2, KIF2C, KIF5C, KITLG, KLF2, KRTAP10-10, KRTAP10-2, KRTAP5-7, LAMP1, LANCL3, LEPR, LIMK1, LMNB1, LOXL1, LPAR6, LRRC73, LRRC8B, LYG1, MAP3K5, MAPKAP1, MAT2B, MBNL3, MCAM, MCL1, MDM2, MED23, MFSD2A, MMP1, MMP9, MPDU1, MTBP, MYB, N4BP2, NCAM1, NCAPG2, NCEH1, NCSTN, NDRG4, NEIL3, NEURL3, NF2, NFKBID, NFYA, NKX6-2, NOVA1, NPPB, NR1H2, NR1H4, NT5E, NUCKS1, NUDT18, NXT2, OAS2, OASL, OCLN, ODAD3, OLFM1, ORAI1, OSCP1, P4HTM, PAQR8, PATL2, PCGF3, PCLAF, PDP1, PEX11B, PFKFB1, PGM2L1, PHF21B, PIH1D2, PIK3CD, PIMREG, PLAAT5, PLAU, PLCG2, PLEC, PLEKHA4, PLPP7, PLPPR3, PMAIP1, POGLUT3, POLE3, POLE4, POLR2E, PPIF, PPP1R12A, PRDM8, PRTN3, PSAT1, PSRC1, PTPN3, RAB11FIP5, RAB1B, RABEPK, RAF1, RAPGEF2, RASA4B, RASSF2, RCC2, RDM1, RDX, REDIC1, RELB, RELL2, RETREG1, RFC5, RFLNA, RGP1, RIGI, RNF141, RNF215, RNF5, RPA1, RPL28, RTN4RL2, RTP4, RUNDC3B, RUNX1, RUNX2, SACK1D, SCARB2, SCG5, SELENOW, SH3BP4, SHROOM3, SKP2, SLC16A5, SLC25A10, SLC25A15, SLC2A14, SLC4A7, SLC7A11, SLC8A1, SMARCD1, SMC1A, SMR3A, SORL1, SPC24, SPEG, SPP1, SPRR1A, SPRR2E, SPRR2F, SRRM3, SRRT, ST8SIA1, STAC3, STX6, STYK1, TERT, TEX19, TFPI, THAP12, TMED10, TMED7-TICAM2, TMEM151B, TMEM164, TMEM200C, TMEM201, TMEM229B, TMEM25, TMEM254, TMEM268, TMEM40, TMEM43, TMEM59L, TMEM64, TMEM94, TNNT2, TNRC6C, TNS1, TOX2, TRIM14, TRIM44, TRPC6, TSLIG2, TSLIG3A, TSPAN17, TTC9B, TUBA4A, TUSC2, TXNDC15, UBE2D4, UBE2Z, UBQLN4, UBXN2B, UCHL5, UHRF1, ULBP1, USF3, USP31, USP9X, UST, VAX2, VGF, VGLL4, VWA5B2, WASF3, WBP1L, WDR47, WNT3, YTHDC1, ZBBX, ZC3HAV1, ZC4H2, ZFAND2A, ZFYVE28, ZNF395, ZNF519, ZNF608, ZNF652, ZNF695, ZNF789, ZNF850, ZSCAN2
